Source: Rummagene, which extracts columns of genes from supplementary tables. Genes are given as human symbols even where the study used another organism, and not in the table's order.

Genes (16): BRAF, CBL, CREBBP, DNMT3A, EP300, EZH2, FGFR1, HRAS, KMT2D, MAP2K2, NF1, NFE2L2, PTEN, SMARCB1, TERT, TP53
Column: 401_2021_2377_MOESM9_ESM.xlsx-SNV_data-Unnamed_5
Caption: Supplementary file9 (XLSX 15 KB)

Paper: PMC8568760
